Source: Rummagene, which extracts columns of genes from supplementary tables. Genes are given as human symbols even where the study used another organism, and not in the table's order.

Genes (7): ARC DST GLP1R MC3R MC4R NPY1R OXTR
Column: fnmol-18-1536577.nxml-Table_1-Nucleus

Paper: PMC11835808
